Source: Rummagene, which extracts columns of genes from supplementary tables. Genes are given as human symbols even where the study used another organism, and not in the table's order.

Genes (25): CCDC63, DNAAF1, DNAH10, DNAH11, DNAH14, DNAH17, DNAH2, DNAH3, DNAH5, DNAH6, DNAH7, DNAH8, DNAH9, DNAI1, DYNC1H1, DYNC2H1, IFT172, ODAD1, RPGR, RSPH1, RSPH4A, SPAG16, SPAG17, SPEF2, TEKT2
Column: v1.xml-Table_3-Gene

Paper: PMC3755008
